Source: Rummagene, which extracts columns of genes from supplementary tables. Genes are given as human symbols even where the study used another organism, and not in the table's order.

Genes (587): BAZ2B, HDAC10, SETD3, KMT2A, EHMT2, SIN3B, KIF22, DEK, CIITA, MSL3, DFFA, OGT, H2BC17, E2F4, CDC34, ASXL1, BRCA2, TERF2, POU2F1, CDY1B, ZNF24, NCOA1, YWHAZ, CHD4, MACROH2A1, SMC1A, CHMP5, BAZ1A, SIRT1, TTK, ORC1, SMARCA2, ATF2, SIRT5, MYO1C, GSN, HMGA1, ATR, PHC2, SMYD2, ING4, SIRT3, SETD1B, H4C14, TSPYL4, TOX, SMC6, CUL4B, TRIM28, WNT5A, SFN, PHC3, CHD5, MACROH2A2, BPTF, SMUG1, TADA3, RARB, LMNB1, SETMAR, CREBBP, SNAI1, JUNB, BRWD1, ACTL6B, POLR2B, ARID4B, H3C6, COMMD1, YY1, MBD3L2, KAT2B, SUDS3, SOX10, MIER1, SUV39H2, UBE2I, NCAPD2, MCM2, CDYL2, MTOR, SMARCA1, FOXO1, SMARCD1, ARID5A, MORF4L1, PJA2, PCGF5, PBRM1, PTMA, TRIM33, H2AJ, ZBTB33, SMARCB1, SFMBT1, SMARCD3, PCGF3, BRD7, SLBP, NAP1L3, RPA1, FOXP3, SIRT7, VPS72, SETDB1, KAT8, SETD2, HMGN2, USF1, DNAJC2, SUV39H1, NAP1L5, YEATS4, HDAC7, NR1H4, MYC, MBD3, DAXX, PRDM9, FBXL19, HMGN1, CHD3, SUMO1, BAZ2A, GAS2L1, RAD54B, ATE1, ARID3A, KDM1B, DAPK3, ERCC6L, CECR2, DLX2, PRDM10, SMC5, H3-3A, FOS, TNP1, SP3, KDM4D, SND1, TIMELESS, HDAC5, TP53BP1, H3C15, UTP3, ARID1A, SUPT4H1, NCOR2, MYCN, FOXI1, RARA, JUND, E2F1, EEF1AKMT1, WDR82, ALKBH2, PRDM5, SIRT2, MTA3, SFMBT2, PHF8, HDAC2, RCBTB1, BRPF1, PCGF2, USP16, SET, YWHAQ, JMJD4, YWHAH, ASXL3, PRMT3, TCEA1, BMI1, FASLG, PADI4, EZH2, PRDM13, RET, TRDMT1, CEBPB, CBX2, RNF40, RUVBL1, BRDT, LMNB2, H2BC11, PRDM16, PRDM8, H2AZ1, PALB2, MAD2L2, GLI1, CREB1, MYBL1, BRD3, HMGB3, ELP3, SMARCAL1, PRDM2, YWHAG, CHD6, UBE2E1, HIPK2, CHD1L, KANSL1, H3-3B, IKZF3, PCGF6, NCAPG, GATA2, NAP1L4, TAF3, RNF2, PRDM12, JARID2, BTAF1, NFKB1, RPA3, ASF1A, CITED1, RCOR2, ZZZ3, STK4, ID3, PAXIP1, TCF7L2, KDM5B, BRD9, PRDM15, SNAPC4, DNMT1, FOXA2, AURKA, RAD54L2, NCOA3, FOXL2, MORF4L2, ARID1B, STK11, FKBP5, PRDM6, SMC2, H3-4, HMGN4, NUP62, CITED4, SMYD5, HMGA2, RBBP5, TIPIN, HIRA, KDM8, ZBTB38, CUL4A, ESR2, ZBTB18, EED, UBE2A, HDAC1, GTF3C4, HELLS, SETD7, SUB1, DMPK, TADA2A, BRD8, HMGN3, CDY2A, ARID3B, PHF5A, TSPYL2, FKBP1A, DACH1, MYBL2, SETD4, SOX12, HDAC8, HDAC3, MBD3L1, KANSL2, DPY30, KAT6B, PCGF1, SSH2, MCM10, ZBED3, RCOR3, PARS2, DICER1, MIDEAS, JUN, NSD1, BRAF, PPARGC1A, KDM3A, ATRX, CUX1, BRD1, TAF1, KDM2A, KDM4A, SMYD4, AURKB, RAD54L, KMT5B, KDM6A, PHF21A, JADE3, ASXL2, UBE2B, ATAD2, CXXC1, RB1, HORMAD2, ZKSCAN2, CHMP6, SOX6, HMGN5, MYB, FOXC2, KAT5, PHF2, SMARCD2, DOT1L, EHMT1, EP400, SIRT6, KDM4C, RSF1, REXO1, ING2, HDAC9, CHEK2, CHD9, MECP2, SAFB, PCMT1, PAX5, HMGB2, MBD4, JADE2, MBD2, KTI12, YWHAE, EZH1, MGMT, SCMH1, PSTK, DNMT3A, MAF, INO80, IRF3, VAX2, SOX2, MAD2L1, DNMT3L, TERT, HMGB4, PRMT8, METTL8, DMAP1, PARP1, CHAF1B, CRAMP1, NFE2, CHD2, ASF1B, SUPT5H, KDM2B, H1-4, NR3C1, EIF2S3, KDM3B, RBL1, BRD4, KATNA1, ACTL6A, CHMP4A, KDM7A, TCF7L1, LBR, BRCA1, TOP1, MBD5, MBD6, JMJD6, HDAC6, MDM2, CSNK2A1, TSSK6, PRMT7, KDM1A, MEN1, USP51, TLK2, KMT5C, SMC4, HDAC11, HDAC4, DIDO1, FGF19, NSD2, KDM5D, CTNNB1, PRKAA1, MECOM, KAT2A, KDM6B, MTA2, UXT, KDM5A, SMAD4, MSH6, DFFB, RAD21, UBA52, HCFC1, JMJD1C, PRKAA2, PCNA, CBX3, SMARCA5, CBX1, NPM3, FOXA1, MAFK, SMARCA4, PIN1, SMARCAD1, CHD7, GTF2I, BAZ1B, OIP5, NASP, BOP1, PAM, KAT7, CARM1, PRDM14, SMYD1, ZMYND11, RING1, PRDM4, RBBP7, ALKBH3, H2BC21, ERCC6L2, SMC3, TTF2, MTA1, HMG20B, HMG20A, CHD8, H1-0, NSD3, DMTF1, ZBTB7A, TRERF1, SNW1, CSE1L, PRDM11, RBBP4, CENPA, ATM, SMARCE1, FKBP2, DNAJC1, CDC5L, MYSM1, TP53, CLOCK, SMARCC1, EP300, KAT6A, NAP1L1, STAT3, CBX5, NDEL1, ASH1L, CHD1, CTSL, WDR5, SETD1A, PAGR1, SOX9, KMT2C, SATB1, SIN3A, COPS2, TRIM24, NPM1, GATA1, PARP2, CNOT2, PRDM1, KDM4B, CHEK1, L3MBTL2, SIRT4, SUPT16H, NR0B2, ING1, NAP1L2, HMGB1, PHF20, KMT2E, ORC2, RCOR1, MAFG, DDB1, KMT5A, DNMT3B, FOXA3, TERF1, E2F3, PRMT5, CHAF1A, CDYL, PRMT1, L3MBTL1, CBX8, SSRP1, CHRAC1, POLE3, HEMK2, HAT1, GATA3, USP27X, YBX3, CBX6, PATZ1, SMYD3, CBX7, ZMYND8, STAT6, TSPYL5, HLTF, BACC1, EDF1, BRD2, SMARCC2, DDX1, PRMT2, GATA6, PIM1, CBX4, PAK1, HIRIP3, PHC1, ZBTB4, RNF20, TBL1XR1, PRMT6, MMP9, PLK1, SETDB2, FABP1, FBXW7, CENPT, NR1I3, PHF1, GMNN, SUZ12, KDM5C, CDY1, SRCAP, PYCARD, TOX4, CITED2, ARID5B, MBD1, PSIP1, ERCC6, YWHAB, ARID4A, CTCF, SMC1B, FXN, NCOR1, CHMP4B, USP22, ATG7, ASH2L, H1-2, PRKCD
Column: supp_g3.116.031534_TableS1.xlsx-PrimaryScreen-Gene_Identifiers
Caption: Supplemental Material

Genes (81): NUP62, MYC, KDM5D, RCOR2, LMNA, CTCF, ERCC6L, MBD3L2, ESR2, MACROH2A2, HMGB3, L3MBTL2, GMNN, ZNF24, CREB1, HMGN1, MBD3L1, TRIM33, DLX2, FKBP5, CTNNB1, HDAC6, ELP3, USP27X, EHMT1, DFFB, TRIM24, CDC5L, ERCC6, CDY1B, SRCAP, KANSL1, FOXC2, KIF22, HIRIP3, FOXA1, HMGN2, CHD9, MYBL2, FKBP2, TSSK6, EP400, GLI1, ARID3A, USP51, TP53, STK4, COPS2, ARID1B, KDM4A, KDM7A, HMGB4, DMPK, HMGB1, PRDM1, HDAC9, SMC1A, PCGF2, SATB1, ATM, FOXA3, HMGA2, HMGA1, CHEK1, STK11, HMG20B, FOXL1, SMC1B, YBX3, CBX7, LBR, DIDO1, FKBP1A, SLBP, FOXA2, HDAC7, TP53BP1, EP300, LMNB1, FOS, NSD1
Column: supp_g3.116.031534_TableS1.xlsx-Secondary-Unnamed_2
Caption: Supplemental Material

Genes (11): CREB1, SIN3A, HDAC9, KDM5D, FKBP2, ERCC6, HMGN1, FOXC2, ATM, LMNB1, HDAC6
Column: 2671.nxml--Downregulated_by_siRNA
Caption: methods are now marked with asterisks in Table 2, Table 3, Table 4, and **Table 5**  Specific regulators of TP53/p53EtoposideUBE2IDIDO1CDHD9DFFB

Genes (7): PRMT8, NCOA3, SMYD3, KAT2A, PRDM1, JUN, NFKB1
Column: 2671.nxml--Upregulated_by_siRNA
Caption: methods are now marked with asterisks in Table 2, Table 3, Table 4, and **Table 5**  Specific regulators of TP53/p53EtoposideUBE2IDIDO1CDHD9DFFB

Genes (12): SMARCD2, RNF20, ERCC6, SFMBT2, KMT2E, SIN3A, HMGN1, ESR2, HMGN4, HDAC1, CXXC1, PHF5A
Column: 2671.nxml--Unnamed_2
Caption: methods are now marked with asterisks in Table 2, Table 3, Table 4, and **Table 5**  Specific regulators of TP53/p53EtoposideUBE2IDIDO1CDHD9DFFB

Paper: PMC4978920
